Paper: PMC11377774 (part 1 of 9)
Source: Rummagene, which extracts columns of genes from supplementary tables. Genes are given as human symbols even where the study used another organism, and not in the table's order.

Column: 41467_2024_51767_MOESM1_ESM.pdf-1-hgnc_symbol
Genes (12): CCL22, CCR7, CSF2RB, CXCL10, TNFRSF18, CXCL9, EBI3, CCL27, CCL17, LAMP3, CCL21, MS4A1

Column: 41467_2024_51767_MOESM1_ESM.pdf-2-Feature
Genes (20): APOC1, EBI3, RPL23A, CCL19, CCL17, TMEM176A, CXCL10, RPS29, CSF2RB, CCR7, LAMP3, CCL22, RPS26, CCL21, TMSB10, CXCL9, RPS27, MS4A1, KRT1, TNFRSF18

Column: 41467_2024_51767_MOESM1_ESM.pdf-2-Feature_1
Genes (23): ITM2B, RPS15, CD74, RPS27A, HAPLN3, IFI30, COL3A1, RPS19, RPL27A, TNFSF12, RPL32, DAPP1, KRT14, DHX58, ACTB, KRT15, B2M, RPS28, RPL41, RPS25, CST3, FTL, CCL27

Column: 41467_2024_51767_MOESM5_ESM.xlsx-Ery-Unnamed_6
Genes (76): GABARAPL2, FTL, MKRN1, ADIPOR1, NUDT4, FTH1, NCOA4, HLA-DQA1, FKBP8, HEMGN, GYPC, GLUL, TOMM7, TENT5C, RPL12, HBA2, CCNDBP1, SMDT1, FBXO7, RAD23A, HBB, PIM1, BSG, BNIP3L, HBM, HBG1, EPB42, MPP1, PRDX2, FECH, DCAF12, RPLP1, PKM, FXYD5, GYPB, UBA52, HBG2, SLC25A39, MIMS2, TRIM58, SLC4A1, HLA-DRB1, RPS25, RNF10, HLA-DPB1, SNCA, EIF2AK1, MYL4, EPB41, SLC25A37, SELENBP1, CD74, RIOK3, GYPA, BLVRB, ATP5F1E, STRADB, HBA1, GABARAP, SSBP1, TMSB10, R3HDM4, RPS18, PSME2, PCGF5, AHSP, ALAS2, RPS2, YBX1, HLA-DRA, HLA-DPA1, BPGM, CAT, RPL8, SNX3, OAZ1

Column: 41467_2024_51767_MOESM5_ESM.xlsx-B_naive-gene
Genes (439): LY86, RPSA, CD44, DRAM2, CCDC32, PHF1, TNFRSF14, CD74, GRB2, HLA-DRA, ARHGAP45, DDX50, SAT1, RPL23A, FCER2, NME2, EZR, MAT2A, SYPL1, ARID5B, DDX3Y, CD48, LITAF, ATP2B1, CYB561A3, NAMPT, MT-CO2, PHACTR1, ATP6V0D1, ANKRD12, KLF2, ALG13, SERPINB1, TSPAN13, DDX21, SNU13, RPLP2, HLA-C, STX7, MT-ND3, RPS11, RPS27A, CD69, CD72, HLA-DMB, C1orf162, SNX29, AREG, RELB, EMP3, NOP53, CHCHD10, FTH1, OSTF1, GNG7, BST2, STAT6, RAD23A, MOB1A, CCR7, NSD3, NPC2, ATM, AFF3, SRSF7, TPM4, CD53, PKIG, PIM3, CD19, CMTM6, CD79B, PAX5, REL, NR4A1, RPL35, ZFP36, SKIL, SNRPA1, RAB30, BLNK, RPS15, CSNK1D, STAP1, RPL13, RASGEF1B, SELENOF, PMAIP1, NGDN, RPL30, ANKRD44, ARF4, HVCN1, ADAM28, HLA-DPB1, BCAS4, EIF1AY, HLA-A, RPS5, BACH2, GPSM3, GPR183, RPS9, HLA-DRB5, RPS16, CNN2, EAF2, ATF3, SNAP23, S100A4, ZNF24, MT-ND6, SMAP2, TLE5, DDX24, HLA-DRB1, CYCS, MCL1, CRIP1, SQSTM1, LTA4H, COX17, DDIT3, LSM10, ATF7IP, POU2AF1, RNASET2, OFD1, TMSB10, CALM1, ARHGDIA, SS18L2, TRAPPC2B, SMCHD1, HSH2D, RPL22L1, TOMM20, RIPOR2, FCMR, DBI, HLA-DQA1, CEBPZ, CXCR4, HLA-DMA, BCAS2, PRDM2, BIRC3, SELENOK, ATP6V0B, SEC62, LY9, BLOC1S2, HLA-F, GTF2B, EEF1B2, NFKBID, UBAC2, EMD, PFDN5, HERPUD1, PPP1R15A, B2M, ADK, CYBA, VASP, CHMP1B, STK17B, SPIB, PIP4P1, TENT5C, NCF1, CD79A, CTSS, PNPLA8, HSPA9, TUBA4A, HLA-DQB1, PDLIM1, MT2A, MT1F, SYNGR2, KRT10, RPL18, CD83, MSN, EEF1G, IDI1, CD37, AMD1, CAST, LAPTM5, IRF1, TMEM243, CCNDBP1, LTAP1, RPS14, CYTIP, TSPAN3, BCAP31, ITSN2, DDX39A, CLEC2B, SELL, GGA2, BLK, ZCCHC7, ARPC1B, TPP1, SLC30A1, TRIM38, RPS6, CDC42SE1, POU2F2, SNX3, GNB5, BCL2A1, HLA-DPA1, CD47, EVI2B, ANXA6, SCPEP1, BANK1, FOXP1, PIM2, CYTH1, CAMK1D, RALGPS2, TPD52, ISCA1, TAPBP, ST6GAL1, IFNGR2, ARL5A, EIF5, INPP5D, LAT2, HINT1, NCOA3, SWAP70, EIF1B, TCL1A, ZFP36L1, FLOT2, NIPA2, MS4A1, NR4A2, AUP1, SPI1, RPL19, ISG20, ST3GAL1, TRIM22, YWHAZ, TCF4, UVRAG, PLAC8, RNMT, NCF4, FLI1, NFKB2, CSK, PTK2B, LAPTM4A, MARCHF1, NXT1, PELI1, JUNB, MAPK1IP1L, ICAM2, PPP3CC, CXCR5, FCRLA, RPS4Y1, NFE2L2, SHKBP1, MT-ATP8, MEF2C, MT1E, NUP58, VPS37B, CD55, RPL18A, RPS18, DNAJA1, PPP1R11, PARP1, FAM3C, MT-CO3, YBX3, SBDS, PSMB8, SMIM14, TRMT10C, BTG1, ARHGAP9, FOSB, NFKBIA, LAMTOR1, ARHGAP17, ODC1, ZBTB1, TRA2B, TRAF4, SP110, TSPYL1, HBP1, MTPN, LSP1, CNBP, CCDC59, MT-ND5, RUBCNL, PNPLA2, MT-ND1, FNIP1, JMJD1C, SNX9, WASHC4, RPL8, RASGRP2, PSMB9, FCRL1, EIF1, SSU72, CDCA7L, YPEL5, FXYD5, CNPPD1, ATP6V0C, COTL1, TSC22D3, MT1X, RHOB, HCLS1, STK4, MT-CYB, MPHOSPH8, TMC6, JAK1, RGS2, TXNIP, IDS, SP100, PHF20, PTPN6, CAMK2D, MT-CO1, DBNL, SLC44A2, DCXR, ARF6, RPA3, TMEM154, GPX4, IRF7, LYN, WBP2, TINF2, JCHAIN, KDM6B, PLPP5, NR1H2, FAU, CD40, APH1A, RPL13A, RPL21, HLA-DOB, IER2, CD22, SLC38A1, P2RY10, TNFRSF13C, METTL21A, IRF8, SLC2A3, PAPOLA, RPS19, USP36, PLEKHF2, LIMD2, RPL14, HLA-B, ZNF331, FNBP4, NIBAN3, SERP1, MAP3K8, IFITM2, STX5, PDE4B, IRF2BP2, RPL27A, RPS20, PTP4A1, MT-ND4L, LSM7, STK17A, ARL4A, MTSS1, OAZ1, RPS21, RPLP1, ADIPOR1, PWP1, POLD4, EIF4A3, CLEC2D, IL4R, TAGLN2, SRPRA, LY6E, RPS10, SP140, VPREB3, RB1, BCL11A, HLA-E, CSRNP1, RPL36, CREM, SP140L, HLA-DOA, WIPF1, REEP5, MT-ND4, MT-ND2, SNX2, EML4, OSER1, RNF138, HIF1A, KMT2E, PRNP, CIAO2A, G3BP2, RPS2, DDX27, GLIPR1

Column: 41467_2024_51767_MOESM5_ESM.xlsx-B_trans-gene
Genes (447): LHPP, STX7, MYL12A, RPL34, SWAP70, S100A4, ADK, PRR13, PFDN5, SELENOH, ISG20, IDS, ARID5B, MPG, CD52, SCPEP1, NIBAN3, HLA-DRA, TLR10, ATM, CORO1A, PAX5, SYPL1, POU2AF1, TOMM7, RPL7A, FCRL1, FOSB, EAF2, RPL30, RPS9, POU2F2, ARL6IP5, CSK, TANK, RPS8, VPS13C, ZFP36L1, RPL39, CD37, RPL10, HLA-DMA, TCF4, TRIM22, XAF1, TUBA4A, ITSN2, UBA52, SNX29, GNG7, SYK, ARHGAP24, CD48, RPS11, SQSTM1, TAGLN2, NPC2, RPL3, EMP3, SHISA5, ARPC2, PLEKHF2, CD79B, ARHGAP25, LSM7, INPP5D, RPL27, CIB1, HINT1, RPS16, RABGAP1L, CLIC1, RPL17, PKM, CCR7, MT-ND1, SKAP2, HLA-DRB1, RPL32, SLC2A3, PRMT1, GSTK1, HOPX, TRIM38, LY6E, PPP3CC, ARPC3, CHCHD10, RPS12, CAPG, TCIRG1, FCGR2B, SNX3, PPP1R15A, CD47, TSC22D3, DUSP1, UNC119, SYNGR2, PLSCR1, NCOA3, PSMB8, OSTF1, NCF4, RPSA, CRIP1, BCAS4, HLA-DOA, ZFAND6, WASHC4, SMIM14, CNPY3, TPM4, RPL19, FCMR, RPS14, LAMTOR1, DBNL, RPS18, FAU, ADAR, ANKRD12, CTSS, SEL1L3, MT-CYB, AHNAK, TMSB10, DEGS1, PDE4B, RASGEF1B, PLCG2, RPL38, DNAJC4, SERPINB1, RPS10, EIF2AK2, BCL11A, HLA-DQA1, HLA-DRB5, FLOT2, REEP5, ST6GAL1, PKIG, RPS21, MARCHF1, EVI2B, RPS28, RPL37A, HLA-DPA1, RGS19, LGALS9, MX1, EPSTI1, ARHGAP9, SYTL1, PTPN6, LITAF, SCIMP, LYN, CD53, CMTM6, GRINA, ALOX5, CYBB, RPL26, RPL36, OAZ1, TFEB, RIPOR2, ATP6V0E1, RASGRP2, RPS19, FCHSD2, TBC1D5, PLP2, LY9, MT-ATP6, IFI6, RPS20, ARPC1B, SMC6, CYTIP, MEF2C, MT-ND2, TPD52, PSME2, HLA-A, RPL35, PSMB10, ARF6, NR4A2, RPS5, HLA-DOB, HLA-F, SP140, EML4, TSTD1, CD24, RPS25, RPS27A, MAP3K8, LYSMD2, HSH2D, TPM3, SP110, RHOF, LSP1, RPL23A, CD22, EGR1, TNIP1, KLF2, RPL22L1, BST2, LAPTM5, STK4, CCR6, CAP1, PTPN1, TMEM154, TNFRSF14, RPS23, CTSH, ZYX, PRELID1, ACP5, CYBA, CNPPD1, REL, GSTP1, SNX5, CD27, B2M, WIPF1, STAT1, HCLS1, GYPC, PPM1K, AKR1A1, PDLIM1, GPX4, TAP1, RPS6, SHFL, HERPUD1, CD70, BCAS2, ATP2B1, PSME1, NME2, CDKN1A, RPS2, UVRAG, FCRLA, SPIB, MBD4, SH3BP5, ASAH1, LIMD2, SH3BGRL3, IRF8, CD74, SLC44A2, HIF1A, RPL13A, FTH1, IRF1, ISG15, IFNGR1, RPS3, PARP14, GGA2, CAST, SPI1, CXCR4, LSM10, FCER2, RUBCNL, IKZF3, SAT1, NFKBIA, MEF2A, FAM3C, RPL18A, RPL14, MTPN, SCAMP2, CCDC50, IFNGR2, HLA-DQB1, MT-ND3, RPLP2, EEF1G, AFF3, RELB, POLD4, NIPA2, BTK, ADAM28, ICAM3, IFI44L, CD69, FGD2, LY86, CLEC2D, TAPBP, COX5A, CD40, DDIT3, VPREB3, KLF6, RAB8A, MICOS13, PRDX1, RPS29, NT5C3A, RPL41, MT-CO2, AKAP13, MSN, GLIPR1, BIRC3, RGS1, TMEM243, PARP1, BASP1, PARP15, PHF1, ITGB1, HLA-C, NR4A1, IFITM1, COTL1, MT-ND5, ANXA5, PDIA6, PLD4, RPS15, TAGAP, UBE2L6, GRB2, SELL, LAT2, CYB561A3, BANK1, IFI35, GPR183, MT-CO1, MT-ATP8, MCL1, RNASET2, STAP1, BTG1, HLA-DPB1, SKIL, BLNK, MT-CO3, EZR, CD44, GRN, RPLP1, LGALS1, RPL28, SP100, CD82, NCF1, CYBC1, VASP, RALGPS2, BLK, RPL11, RPL21, GAPT, SAMSN1, DRAM2, HLA-E, MBP, RPL13, PLAC8, PHACTR1, MT-ND4L, OAS1, PTPRCAP, RPS27, FXYD5, MYCBP2, CD79A, SNX2, CIAO2A, IDI1, PRDM2, HVCN1, BCL2A1, ADGRE5, TPP1, CASP4, RPL9, CD19, RPL18, ZCCHC7, STAT6, RPL12, MRPS18B, PARVG, ARPC5L, CD55, SMCHD1, CD83, TMC6, APH1A, CIITA, HLA-B, IRF7, CHLSN, CNN2, TNFRSF13C, TNFRSF13B, MT-ND4, RPL29, OFD1, IFITM2, PSMB9, UBE2N, MS4A1, EEF1B2, NOP53, ARHGAP17, VAMP8, TMSB4X, ATF7IP, IFI16, ANXA6, BIN1, STK17B, ODC1, OSER1, RPL8, RPL10A, NR1H2, TMEM109, RPL22, MOB1A, STK17A, TSPAN3, HLA-DMB, MAPK1IP1L, RPL27A

Column: 41467_2024_51767_MOESM5_ESM.xlsx-B_memory-gene
Genes (471): PRNP, PIM2, MT-CO3, FAU, FTL, SRSF7, SKIL, TCIRG1, STX7, SNX9, IRF8, LY6E, RPL18, POU2AF1, MT-ND4L, FAM3C, ARID5B, BST2, WBP11, ZCCHC7, ADGRE5, AUP1, TOMM7, RPL19, CD55, CTSH, RPL27A, RHBDF2, DDX24, CHMP2B, COCH, JUNB, ARHGAP24, NIN, PDE4B, PKM, NFE2L2, MAT2A, EIF5, ACP5, CD82, UBE2N, FCER2, SP110, R3HDM4, TMC6, RPLP1, PRDM2, SLC30A1, CYB561A3, GRINA, LGALS1, ICAM2, RILPL2, FOSB, PRXL2C, TAGLN2, EIF1, CTSA, TPM4, AFF3, MAPK1IP1L, LRRFIP1, RPS16, MOB3A, POU2F2, RPL10A, CNBP, NPC2, RPS2, ATP6V0E1, BLK, RPL13, SCPEP1, RPL4, CIB1, EGLN2, CYBA, SNU13, BCL10, CCR7, GTF2B, NEK6, RAB11FIP1, HLA-DRB5, CSNK1D, REEP5, CNPY3, ZYX, TPD52, CD79B, PELI1, VPREB3, MT1X, RPS18, UVRAG, CTSS, MT-ND4, HLA-DRA, IDI1, DNAJA1, CSRNP1, RPL3, RPS27, BIN1, PKIG, PFDN5, ALOX5, DDX3Y, PARP1, TMEM243, CD83, RUBCNL, CD53, RPL12, TMX4, MT-ND2, CD79A, ATF7IP, BCL7B, RPL22L1, ARPC5L, CD27, TOMM20, SEL1L3, KMT2E, ANXA5, CAST, HPS1, HSP90AB1, MS4A1, PAF1, NR4A2, SPI1, RPLP2, HLA-E, LMNA, YWHAH, HLA-DQA1, HSH2D, B2M, PSMB10, SLC75A1, VPS37B, CHLSN, SERPINB9, TAP1, EEF1B2, S100A4, CYCS, ARID5A, OSTF1, PDLIM1, FLNA, IRF1, YWHAZ, CNPPD1, ARPC1B, RELA, EMD, RPL11, ANXA2, SWAP70, STK17A, HLA-DMA, PSMB9, SMAP2, CD69, OFD1, CCNDBP1, WBP2, TPM3, SSU72, STK4, NIPA2, DRAM2, EIF1AY, UBC, LAPTM5, RAP1B, EVI2B, RPS15, NCF1, BUD31, HLA-DPB1, POLD4, LHPP, HLA-F, SNX2, MT1E, RPS27A, RASGRP2, ATP6V0D1, HIF1A, RPL23A, NFKBID, TSPAN3, RPSA, RPL14, HCLS1, GSTK1, IDS, KRT10, RPL8, SLC2A3, CHCHD10, ANKRD37, CNN2, ATP6V0B, PEBP1, MARCHF1, ARHGAP25, TRAPPC2B, SCAMP2, FCMR, LAPTM4A, SCIMP, CYTIP, CD70, OSER1, RPS3, RASGEF1B, FTH1, WIPF1, HLA-B, CAPG, HERPUD1, NOP53, COTL1, S100A6, LRIF1, RPS8, TNFRSF13B, CALM1, ASAH1, RPS25, MT-ND3, TAPBP, ARHGAP9, RAD23A, HLA-DRB1, ANKRD12, IFITM2, ICAM3, RGS2, PTP4A1, PHF1, SYPL1, TRIM22, ATF3, FCRLA, NFKB2, SAMSN1, RPL27, HLA-DMB, RPA3, RPS6, EGR1, INPP5D, RPS10, LSP1, ZFP36, RPL18A, CORO1A, TSPYL1, TMEM154, RPS14, ODC1, RNH1, EIF5A, PLCG2, HSPD1, REL, MCL1, RPL36, RNASET2, OAZ1, DDIT3, TPT1, PWP1, LAMTOR1, DEGS1, CD19, LSM10, TMBIM1, ITSN2, MRPL18, ZNF331, FXYD5, PIM3, YPEL5, SELL, AREG, PHF20, ST6GAL1, BCL3, SERPINB1, RPL39, TUBA4A, KDM6B, TINF2, CYTH1, TCF4, LY9, ISG20, BCAS2, RPS4Y1, SMIM14, RPS5, BCAS4, SLC44A2, MT-ND5, SPIB, CSK, MTPN, SELENOM, HLA-DQB1, SNX3, RPL17, MT-CO1, VASP, TRIM38, RPL13A, RPS23, NAMPT, G3BP2, CRIP1, HSPA9, BTG1, TSC22D3, SP140, RALGPS2, RPL9, PIP4P1, PMAIP1, KLF6, SERP1, EAF2, NFKBIA, MT-CYB, CDC42, EZR, BCL2A1, CDKN1A, PPP1R11, SSPN, CD24, SP100, RHOB, NME2, ISCA1, NGRN, TANK, APH1A, CMTM6, ZFP36L1, PTPN1, NR4A1, DDX21, SQSTM1, SELENOK, PLP2, RPL32, P2RY10, CCDC50, EML4, EMP3, GRN, RPS21, GNG7, MT-ATP8, SAT1, RPS12, CD44, MAP3K8, ALG13, RPS20, CD22, CD74, RPS9, ANXA6, HLA-DPA1, NIBAN3, ITGB1, RGS19, CD48, SRGN, RNMT, RELB, RIPOR2, HINT1, MED10, ARHGDIA, PPP3CC, ZFAND6, ARL4A, KLF2, RPL30, LITAF, SYNGR2, MT2A, TMED5, ZNF24, NCOA3, CDC42SE2, RPL21, SS18L2, S100A10, GPX4, ARF6, MEF2C, MT-CO2, PRR13, ATP2B1, IFT57, TRAF4, LY86, BANK1, RPS19, HLA-C, PPP1R15A, LAT2, SBDS, CXCR4, ADAM28, ANXA7, CD37, CXCR5, COX17, SYTL1, ADK, SRPRA, DBNL, RPS11, RPL35, GLIPR1, EIF1B, HLA-A, EEF1G, NCF4, KYNU, TNFRSF13C, NR1H2, HLA-DOA, PTPN6, LYN, MOB1A, NXT1, UBA52, GPR183, CD40, MT-ND6, BIRC3, MT1F, MBP, TPP1, AHNAK, IER2, PSMB8, CREM, MT-ND1, STAT6, RPL22, MYADM, HVCN1, IFNGR2, STX5, HAX1, STIP1, RPL26, RHOG

Column: 41467_2024_51767_MOESM5_ESM.xlsx-Plasma-gene
Genes (181): CHPF, CD151, SQSTM1, HSP90B1, RASGRP3, FCRL2, GSTP1, P2RX1, MEF2C, LY96, SELENOK, HLA-B, DNAJC1, ICAM1, LMAN1, FCGR2B, ATF3, TPM4, SIL1, KDELR1, PNOC, CD27, TCN2, CKAP4, BLNK, EAF2, TXNDC15, MT1F, SLC17A9, SEC61A1, CHID1, PIM2, FOSB, SDF2L1, COBLL1, PECAM1, VPREB3, CD79A, ERLEC1, TIMP1, DNAJB9, TMED9, CRELD2, RPN2, TXNDC5, IFI6, NENF, ISG20, NFKBIA, SEL1L, DUSP5, TMED2, CYBA, ITM2C, PTP4A3, PDK1, IRF4, MANF, ITGB7, HLA-DOB, XBP1, PYCR1, SSR3, MYDGF, CPNE5, DDOST, FKBP11, NAXE, JCHAIN, C11orf24, SLC38A5, TMED10, POU2AF1, SRPRB, HSH2D, SELENOS, ST6GALNAC4, TXNDC11, CD63, TMEM59, LMF1, ANKRD28, TPST2, CIMAP1B, GLA, SEC14L1, HM13, PPIB, KRTCAP2, PRDX4, SPCS2, HERPUD1, PLPP5, STX11, SEL1L3, ANKRD37, TNFRSF18, MEI1, IGLL5, RGS1, TNFRSF17, GNG7, SELENOM, TRIB1, LMAN2, KDELR2, GRN, BST2, ELL2, CLIC4, CITED2, SPCS3, CCPG1, SSR4, CHCHD10, FCRLA, TOR3A, PCBD1, CDKN1A, PDIA6, ARSA, FUCA2, P4HB, SPCS1, PRDM1, DUSP22, LRPAP1, CD79B, FNDC3B, ZBTB38, DERL3, SYVN1, PDIA4, WIPI1, LMNA, CD320, SCARB2, LY6E, SPAG4, NPC2, TMEM156, IRF7, KLF2, PDE4B, CTSH, FCRL5, TPD52, HDLBP, RABAC1, BLVRB, LGALS1, SRM, SEC11C, STAP1, TNFRSF13B, CTHRC1, GAS6, REEP5, JSRP1, ERGIC3, RAB30, DERL1, DPEP1, NANS, TENT5C, VSIR, FKBP2, IFITM1, GMPPB, TYMP, HLA-C, RRBP1, HSPA5, ZBP1, MZB1, EMP3, SDC1, DNAJC3, TRAM1, SLAMF7, RPN1

Column: 41467_2024_51767_MOESM5_ESM.xlsx-Mono-gene
Genes (456): IVNS1ABP, FABP5, FOSB, PLAC8, CD83, RHOG, YBX3, SGK1, HLA-A, PILRA, CD55, FTL, FCER1G, OSTF1, TMSB10, FCGR1A, TAGLN2, MT-CO1, HLA-DRB1, GAPDH, PPP1CB, TPI1, INSIG1, ATP5PD, CD37, GLIPR2, NME2, IQGAP1, MARCKS, GRINA, SH3BGRL3, THBS1, TPM3, BLVRB, VAMP8, JAML, HLA-DQA1, ABCA1, TNFAIP2, ACAA1, BCL3, GSTO1, CAP1, CFD, MT-ND5, NUCB1, GNB2, PNPLA8, CREG1, LAMTOR1, RPLP1, PSME2, HCLS1, OAZ1, MT-ND1, CYBA, TPM4, BCL2A1, CD44, MANBA, AP2S1, VASP, PLBD1, COX6B1, RPS24, S100A6, FTH1, ZFAND5, MT2A, RAB10, UPP1, S100A8, PPT1, NOP10, PNP, BHLHE40, MYO1G, SSR3, LIMS1, PDE4B, RAB20, IL1B, ETF1, GABARAPL1, TGFBI, GSTP1, PLP2, COX5A, IRF8, ZYX, ASAH1, MT1F, MAP3K8, RNASEK, CCDC88A, PTPN6, GLUL, ICAM3, AP1S2, IL10RA, GK, AREG, MYDGF, COTL1, EVI2B, HIF1A, SNX3, EMP3, MFSD1, ATP6V1F, S100A11, CD53, PIM3, PPIF, TNFRSF1B, CTSZ, TYROBP, TALDO1, ATP6V0E1, CNN2, WAS, SSR4, SLC25A37, PGLS, PRELID1, STX11, SQSTM1, NFKB2, LAMTOR4, PLAUR, COX4I1, ACSL1, ATP5MC2, NICOL1, MYO9B, HMOX1, CD63, HSBP1, PLSCR1, GPR183, MYO1F, SAMHD1, NCF1, LILRA5, MT-ND4, NCF2, ZEB2, ATP6V0D1, MPEG1, APLP2, TNFAIP3, PSAP, ARHGDIA, TMEM256, IFITM2, SSU72, AIF1, P4HB, C19orf38, TGFB1, PGD, CPPED1, CAST, VCAN, LRRFIP1, S100A10, IER3, BNIP3L, RGS19, FAU, MCL1, PHPT1, POLR2L, GNPTG, HLA-DRA, RILPL2, CYSTM1, TMEM167A, FXYD5, FLOT1, ANXA5, CXCL2, TIMM17B, SOCS3, NFKBIA, NINJ1, HLA-B, PTPRE, MS4A7, GLIPR1, PKM, CDA, ATF3, IRF7, RAB31, CD14, TIMP1, OS9, BST2, CTSA, CIMAP1B, DDT, WDR83OS, ATP6AP1, ACTB, LILRB3, GNAI2, HLA-DMA, SEC11A, COMT, SLC11A1, CNPY3, MAN2B1, EIF4A3, CHMP1B, PARVG, TACC1, KLF2, CRTAP, FPR1, MSN, ITGB2, CXCL16, PLEK, TNFSF13B, CLEC7A, RGS2, FMNL1, MTHFD2, CTSL, S100A4, CFLAR, HERPUD1, GSTK1, SERPINB1, PHACTR1, DNAJC4, C5AR1, SERP1, TESC, RPS14, REL, SRA1, B2M, CFP, THEMIS2, GABARAP, CTSD, PPP1R15A, NAA38, TYMP, SAMSN1, VSIR, SRGN, RAC1, LILRB2, TSPO, CPVL, ICAM1, UBE2D1, FOLR3, HLA-E, MRPS6, MAP2K3, ALOX5AP, CRIP1, LAPTM4A, IGSF6, ADGRE5, ZFP36, CEBPB, ENO1, NAMPT, PFDN5, ETS2, SYAP1, FERMT3, SOD2, DDX21, MT1E, ARPC2, FGL2, NFKBIZ, BID, FGR, MT-ND2, MEF2C, ARF5, SERPINA1, CDC42, RNASET2, SLC2A3, LILRA2, RELB, LST1, SLC16A3, G0S2, SAT1, ATP2B1, LRPAP1, ATG3, CDKN1A, HLA-C, TLN1, CTSB, TBXAS1, HM13, SPCS3, IER5, SPI1, TREM1, CASP1, CSF3R, S100A9, S100A12, MYD88, CAPG, SDCBP, MNDA, ATP1A1, SELENOK, VMP1, GNG5, ADISSP, FCGR2A, GLRX, CSF1R, IFNGR1, PRDX5, GCA, MS4A6A, TUBA1C, REEP5, HIGD2A, RNF149, VIM, LTA4H, TKT, HLA-DPA1, LGALS9, TOM1, MGAT1, FCN1, UQCR11, RTN4, CASP4, ZNF385A, MT-ND3, TCIRG1, CD302, FLNA, ALDH2, NR4A2, CD68, MAFB, CLIC1, POU2F2, NBPF14, LYN, CCL3, CORO1B, LAPTM5, TRAPPC5, CMTM6, SYNGR2, PYCARD, LSP1, SPG21, PLIN2, HLA-DRB5, EMD, NPC2, HBEGF, EIF4EBP1, LGALS1, SERPINB6, RAB24, LITAF, GNG10, IFNGR2, HCST, CHCHD10, IFI30, C1orf162, EIF3K, ITM2B, MT-CO2, ALDOA, CTSH, ARPC3, LYZ, PSMB9, STXBP2, CARD16, CSTB, CREM, IL1RN, CXCL8, MYL6, MT-CYB, KDM6B, HCK, POLE4, AHNAK, HLA-DPB1, PGAM1, ATP1B3, CYBB, BASP1, PRR13, FKBP1A, CD74, SELL, GRN, IRF1, HEXB, DBI, TPP1, EFHD2, ATOX1, COX8A, NCF4, GPCPD1, KLF4, FOSL2, LGALS3, RBKS, RNF130, RPL8, ANXA1, CSTA, CTSS, MOB1A, TXNDC17, ARPC1B, ARRB2, CEBPD, FCGRT, NDUFB9, LY86, ATP6V0C, ANXA2, PFN1, NFE2L2, CKLF, GPX4, IFITM3, AGTRAP, SERF2, CST3, GPI, JUND, HLA-DQB1, CTSC, ATP6V0B, RNH1

Column: 41467_2024_51767_MOESM5_ESM.xlsx-Mac-gene
Genes (543): BLVRB, SEC11A, AP1S2, MS4A4A, CD302, MRC1, ANXA2, DUSP1, PIM3, IER5, CREG1, RBM47, LY86, PLEKHO1, CTSL, ADA2, PRCP, GLUL, MAP3K8, MAT2A, SSR3, HLA-DPB1, ANXA5, BNIP3L, ATP6V0B, MT-ND5, MAFB, RHOC, PABPC4, TSPAN4, BCL2A1, VIM, ARPC2, GATM, PKM, TMSB10, FOLR2, MAF, ATP5ME, TIMM8B, LST1, LITAF, FOSB, ARHGDIA, SLC40A1, PLSCR1, FCGR2A, NAMPT, NR4A3, BRI3, JUNB, SPI1, CCL2, ATF3, WDR83OS, LAPTM4A, APOC1, ATP6AP2, HBEGF, MFSD1, CASP1, TBXAS1, IL1B, LMNA, CDKN1A, SNX9, ATP6V1F, LILRB5, MCOLN1, ITM2B, TPM3, NRP2, KLF4, APLP2, HLA-DMA, TNFSF13B, CSRNP1, FCGRT, NR4A2, ZFP36L1, TLN1, GADD45GIP1, RAB32, REEP5, EIF4A3, MT-ND3, SERPINA1, IRF8, CAPZA2, LAMTOR4, RASGEF1B, B2M, SDCBP, S100A6, UQCR11, AOAH, SRA1, CEBPB, PPT1, IGSF6, GPR183, SELENOP, ENO1, NICOL1, GLRX, GSTO1, TNFAIP2, MT-ND4, LYN, MPEG1, CD81, STX7, LGMN, SNX2, GRB2, PTTG1IP, PPP1CB, MT-CO1, IFI30, TPP1, CMTM3, HLA-A, S100A9, SGK1, MGST2, COTL1, GRINA, KDM6B, TPM4, TTYH3, GRN, FLOT1, TCIRG1, IFNGR2, CTSH, TGFBI, TYMP, DRAM2, SNX6, AP2M1, SUMO3, PLEKHB2, EPN1, ATP6V1B2, PFDN5, NUCB1, VPS35, MYO9B, HCK, ANAPC11, CLEC10A, SELENOK, LGALS9, NCF2, LAMP1, C1QB, CXCL16, GNB2, PEBP1, RAB5C, IQGAP2, SLC2A3, ARPC3, GNAS, ZYX, ADAP2, TIMP1, POLR2E, MCL1, FOXO3, CLTC, TMSB4X, SAT1, GNPTG, CITED2, SYNGR2, FSCN1, HDLBP, HCST, MEF2C, TGFB1, INSIG1, TPI1, RNASE6, TACC1, PPIF, CD86, MICOS10, CYBA, PGD, CST3, BHLHE40, BID, IFNGR1, MT-ND2, PSME2, SNX3, PSAP, IL1RN, YWHAH, CCL3, C5AR1, CTSZ, RBPJ, GSN, SAMHD1, SPG21, LGALS3, AP1B1, TMEM176A, ARHGAP4, AKR1B1, MICOS13, MS4A6A, CTSD, ARRB2, IFI6, RGS2, LRP1, SERF2, DBNL, LAMP2, MRPS6, S100A4, CXCL3, CTSB, ETS2, STAB1, IQGAP1, F13A1, NFKBIZ, ADIPOR1, COMT, PEA15, FGL2, RNF181, TNFAIP3, P4HB, LDHA, SLC16A3, SELENOS, RNH1, GYPC, HLA-DRB5, PLIN2, IL10RA, RPL27A, PAPSS2, SOD2, ATF5, CLIC1, KLF6, OSTF1, TXN2, ASAH1, ALDH2, NCF4, MIDN, HNMT, PTPRE, MT-CYB, CAPZB, ATP6AP1, PRDX1, RAB20, CALR, LILRB2, ATP5F1E, LY96, GNAI2, CHCHD10, RNASEK, RGL1, ZEB2, TUBA1C, CXCL8, CXCL2, JUND, SRGN, FOSL2, RASSF4, FOS, CARD16, CFLAR, CYTH4, LAMTOR2, ZFP36, SLIRP, GPI, CORO1B, CIMAP1B, LAP3, FABP5, RILPL2, CDC42, IFITM3, POLR2L, KLF2, BLVRA, VDAC1, MAN2B1, TALDO1, VSIR, DOK2, ZNF331, PYCARD, CAST, PPP1R15A, NPC2, TNFRSF14, IER3, EGR1, HLA-DQB1, ISG15, PRELID1, SAMSN1, CALHM6, ARHGAP18, AHNAK, S100A10, ITGB2, EIF4EBP1, NAIP, CEBPD, DBI, EFHD2, HCLS1, ATP6V0D1, VAMP8, GPR34, NDUFC1, TSPO, VMP1, RNF13, FTL, ATP2B1, LAMTOR1, CCL4L2, IER2, NAGK, CD68, HEXB, THEMIS2, ATP1B3, FKBP2, QKI, PLAUR, EMP3, NABP1, GPX4, ARL4C, SQSTM1, PLEK, NDUFB2, MT-ATP6, FTH1, GSTK1, GNG10, ARPC1B, NEU1, RPL12, CD163, CD300A, ICAM1, C1orf162, GNA13, CCL4, CD83, PLTP, C1QA, HLA-DPA1, FRMD4B, PTMS, WIPF1, CANX, TNFRSF1B, TMEM14C, LIMS1, CREM, MS4A7, CLTA, RGS1, ADI1, RNASE1, NDUFB7, GPNMB, GABARAP, CMTM6, ATP6V0E1, HLA-B, SMS, CD14, METRNL, TNFRSF1A, TMEM219, ALDOA, RTN4, CSF1R, PHACTR1, MT-ND1, GLIPR1, FERMT3, LIPA, RPL36, MSN, GADD45B, IFITM2, RNASET2, STAT1, SNX5, KDELR2, SERPINB6, OS9, RAC1, GAS6, ATOX1, CTSC, LYZ, HMOX1, RHOG, HIF1A, NINJ1, CLEC2B, ATP6V0C, CLEC7A, AIF1, CHMP1B, ABCA1, MIF, VASP, MGST3, NME2, NPL, MYL6, CAPG, SOCS3, CTSS, OAZ1, ZFAND5, FCER1G, TMEM176B, CTSA, CD59, SH3BGRL, RELB, CRTAP, FXYD5, HLA-E, OTUD1, CLTB, PCBD1, HLA-DRB1, YBX1, CCDC88A, PRNP, EIF6, HLA-DQA1, RGS19, DNPH1, PGLS, FAM162A, HSPA5, HEXA, MGAT1, RNF130, RHOB, TXNDC17, BST2, EVI2B, ATP5PD, TYROBP, YBX3, PFKL, IL18, MYDGF, PHPT1, CCL3L1, CD63, DAB2, DPP7, GK, BAG3, C1QC, CAP1, PRDX3, HLA-DRA, CD44, CSTB, HSBP1, HLA-DMB, ANXA1, CYBB, DDX21, CFD, NFKBIA, NCKAP1L, GLUD1, PEPD, SH3BGRL3, PLD3, AP2S1, COX5B, S100A11, AKR1A1, IVNS1ABP, IRF2BP2, LGALS1, HM13, TPT1, SPINT2, MARCKS, TIMP2, RAP2B, LAPTM5, HERPUD1, FKBP1A, RAB31, RAB1A, ACP5, SCAMP2, A2M, KCTD12, RPL23, LRRFIP1, HLA-C, NFE2L2, GSTP1, CPVL, COX5A, SERPINB1, MMP9, DDAH2, GNG5, SYK, SERPING1, RAB10, CD74, GLA, APOE, SERPINF1, RAB7A, POMP, MT-CO3

Column: 41467_2024_51767_MOESM5_ESM.xlsx-DC-gene
Genes (691): AIF1, MCM5, FES, IFI30, TIMP1, TGFB1, LMNA, SERPINB6, MGST3, CTSB, IER5, RGS1, ATOX1, GYG1, IRF7, LIMS1, OXSR1, SUB1, NENF, GADD45B, RALA, EIF4EBP1, CD74, RPS14, XCR1, CAPN2, RAB11A, NFKBIZ, EMP3, MS4A6A, ENTPD1, ATP6V0E1, HSBP1, PARK7, GNAS, FABP5, RPS18, APH1A, SERPINF2, GPX4, HINT1, IDO1, NAGA, NDUFA6, RHOC, SPI1, PLEKHO1, RAB11FIP1, SMS, TMSB10, PLEKHA2, MICAL1, AP1B1, SGK1, CKLF, COMT, DCTPP1, HSH2D, SLAMF8, LSM6, BCL3, CMTM6, RHOF, GNG5, PRCP, CNN2, RPL35, SH3BGRL3, PIM3, PPT1, TIFAB, TUBA1B, ASAP1, MIIP, SRI, NAV1, NMI, P4HB, ATF3, PABPC1, MIF, MICOS10, WARS1, CS, FGD2, OS9, VAMP8, LPAR6, PHACTR1, NFKBID, NDUFV2, S100A6, ADAM28, PTPN6, TPP1, RPL23, PSME1, MNDA, TPI1, MICOS13, MZT2A, OAZ1, AGPAT1, MGAT1, IRF1, HLA-DOA, TSPO, RPL36A, CYB5R3, GABARAP, THEMIS2, HCK, SNX8, DENND1B, TUBA1A, SERPINB1, BASP1, SEC14L1, MYDGF, CADM1, HLA-DRB1, SELENOK, ABI3, CST3, SQSTM1, RPL27A, POMP, HSDL2, RBPJ, ATP2B1, PPA1, MAN2B1, SRSF7, MT-ND4L, SEPTIN11, ALDH2, HLA-DQB1, ANXA2, UVRAG, MAP3K13, DNASE1L3, TRPV2, TAPBP, ZFAND5, SEMA4A, SMCO4, SUMO3, RPL12, LGMN, NCKAP1L, ERCC1, AP1S2, RASSF2, CSK, ATP5PD, OAZ2, CCDC88A, C19orf38, CLEC9A, YIF1B, JUND, VMP1, STX12, PRELID1, DSE, CLEC7A, VIM, ARPC3, NAGK, CAST, SERPINB9, CLTB, ADAP2, M6PR, DLGAP4, UQCR11, UNC119, IFITM2, COX8A, LSM4, HAVCR2, GLIPR1, ELOVL1, FLNA, HLA-A, PTTG1IP, SLC20A1, FLOT1, GNAI2, PFDN2, IL10RA, LGALS3, SNX10, RPL14, HLA-DRA, FLT3, COX6B1, IL6R, MTHFD2, SNX3, NCF1, CDKN1A, COX5A, MVP, ZFP36, NBPF14, ALDOA, COXFA4L3, SELPLG, ACTB, PHB1, FOSB, ACTN1, FLOT2, GPI, SHTN1, CYTH4, CXCL16, RPL23A, CALCRL, GNB1, APOL3, DNPH1, TSPAN13, ZYX, DBI, PKM, SUPT4H1, SOD2, MT-ND1, GNB4, TAP1, SYK, C1orf54, MCOLN2, RSL1D1, LCP1, EVI2B, NDUFV3, OTULINL, GLA, PTPN1, TMSB4X, BLVRB, GSN, SYNGR2, EEF1B2, HERPUD1, AP2S1, C1QBP, MYO1F, POLR2L, MACROH2A1, AHR, TNFSF13B, ECHS1, MCUR1, CYBA, ARHGDIA, EFHD2, NAAA, RPS19, PHPT1, NDUFB1, GRINA, BTLA, ADAM19, CTSC, COX17, HLA-DOB, EIF6, CEBPD, CYRIB, ARF5, MPST, COX5B, ATP1A1, GNA13, NIBAN1, ATP6V1F, HEXB, YBX1, RAB7A, CD68, REPIN1, CAP1, NCOA7, MT-ATP8, RGS10, ATG3, SLC1A5, AHNAK, RASSF4, B2M, CST7, P2RY14, FCHSD2, APOBR, TRIM22, CHMP1B, CLIC2, PABPC4, CIITA, STX7, FGL2, PLEK, SH3BP1, MT-CO3, RNASE6, RPS2, DOCK10, HLA-DQA1, GLIPR2, NICOL1, HLA-DQA2, KCNK6, CCND1, PLAUR, RNH1, FCER1G, PSMB8, NME4, C1orf21, RGS2, ANPEP, TMEM14A, MAP3K8, ENO1, NABP1, RAB8A, ARL5A, CPNE3, G6PC3, TUBA1C, NRROS, PPIF, CRTAP, SPAG7, IFITM3, FTL, HIGD2A, PLBD1, RGS19, CTSZ, ADAM8, NME2, LAMTOR2, KCTD12, ATP6V0D1, RPS15, CAPG, CD40, SLC25A33, PRDX1, CLIC1, MYL6, RPLP0, P4HA1, ACER3, FSCN1, LGALS2, CSTB, CD55, SERF2, MPEG1, CALHM6, CAPZB, GPR65, RRP7A, ATP6V0B, TAGLN2, ELOVL5, RPS16, MT-ND4, DYNC1LI1, ARF6, LYZ, LTBR, MCL1, GNL3, SAMHD1, CTSS, ICAM1, IGFLR1, GPR137B, NAMPT, PEA15, GSTK1, NFKB2, CFL1, ANXA5, RGCC, DBNDD2, HSPA1A, MAP4K1, CPVL, NR4A3, AKR1A1, CORO1B, AHCY, RAB7B, TYROBP, NUDT16, MYO9B, PARVG, PSTPIP1, LGALS1, CD86, MYD88, PACSIN2, APRT, NAP1L1, ARPC2, ATP5MK, EGLN3, MANBA, NDEL1, ATP5MC1, RRBP1, HCLS1, CNDP2, S100A11, NDRG2, BATF3, CRIP1, YBX3, ST8SIA4, CSF2RA, DNAJC15, PAK1, GPR183, RPL8, INPP5D, FGR, S100B, MT-CO2, RNPEP, LY86, NOPCHAP1, MRPL17, BCKDK, CTSH, BIRC3, PTPRE, DAPP1, KLF4, ITSN2, SCNM1, LAMTOR1, LAMTOR4, UBA52, PSMB9, ITGB2, FNIP2, NET1, TXN2, COTL1, BACH1, SERPINF1, PGLS, TYMP, GNB2, ID2, ISG15, RNASET2, PPIB, MT-ND5, GPRIN3, CD83, CD58, TIMM8B, TBC1D5, CTNNBIP1, HPS5, ACTR3, HLA-DPA1, FTH1, DNAJC4, EHD4, ASAH1, PPP1R15A, PFN1, SNAP23, HLA-DMA, SLC25A6, HMOX1, UQCC2, SPATS2L, MYCBP, CKS2, MFSD1, ENSA, NHP2, NDUFB2, PSME2, TPM4, PPM1M, EDF1, MKNK2, MT-CYB, RAB31, LAP3, EPSTI1, GRN, IRF8, PTPN18, IFNGR2, ISOC2, ETV6, BAG3, SPINT2, HPS1, PDE4B, MX1, ARHGAP31, SSR3, RPS24, NDUFA2, ATP5MJ, MARCHF1, LDHA, OAT, ARPC1B, ZNF385A, LYN, NEK6, CDK2AP2, ELMO1, HLA-F, FUOM, HLA-DMB, PCBD1, DPYSL2, RILPL2, REEP5, RAB8B, BUD23, CLNK, CHLSN, RUBCNL, PDIA3, FAM110A, INSIG1, ANXA1, NPC2, JAML, MT-CO1, SNX9, SLC25A3, JPT1, LAT2, P2RY6, EIF4A3, SH2B3, CFLAR, SNRNP25, VSIR, ADI1, ANKRD37, LGALS9, MGST2, OSTF1, RHOG, PTGES2, TXN, SLAMF7, CD63, GSTP1, SAT1, RPL22, LITAF, ADA2, HLA-B, MYCL, CLEC2B, HLA-DRB5, GDI2, EIF5A, TLN1, ADISSP, CIMAP1B, FOXN2, PKIB, NCF4, LSP1, SIGLEC10, BAG1, VAC14, TPMT, UQCRQ, RPL4, TGFBI, PSAP, IFNGR1, RPLP1, ITGB7, TOR3A, SLC16A3, PLSCR1, VPS29, S100A10, MT-ND6, SLC25A39, TXNDC17, PGAM1, CDC42EP3, GK, CHCHD10, MEF2C, C1orf162, CD48, HDAC9, RAB32, GADD45GIP1, CSRP1, BCAS2, TMEM14C, PSMB5, SRGN, FCGRT, WDFY4, BHLHE40, NFKBIA, CAPNS1, MRPL40, CMIP, ATF5, TALDO1, RTN4, BCL2A1, NFKB1, RAB29, PFKFB3, BID, GCA, DDT, CPPED1, S100A4, HLA-DPB1, CTNNA1, RPL37, SPG21, PTMS, PTRHD1, QPCT, ATP5F1E, PDE4DIP, SDF2L1, ANXA4, RAB10, ACTN4, ARL2, ACAA1, PRMT2, TPM3, ENY2, ATP5MF, LYRM4, CAMK2D, FAM162A, DEGS1, BST2, RAC1, THEM4, SFT2D2, BLOC1S6, PNP, CD44, NFATC2, MBP, FKBP15, PPP1R14A, DDX21, PYCARD, GAPDH, CREG1, VDAC1, AOAH, SMIM14, HLA-C, RPLP2, CALR, RAP2B, LST1, CYP2S1, VASP, FKBP1A, RPL36, REL, RPS11, WDR41
